Gene lists read by software from the paper's tables and supplementary files (Rummagene). Names were converted to human gene symbols, whatever the organism studied; row order is not kept.

Genes (24): GLI1, RB1, CCNE1, AKT1, CCND3, TP53, MET, NTRK3, NTRK1, AURKB, TERT, MDM2, NTRK2, PDGFRB, KDR, KIT, CDKN2A, MYC, VEGFA, PDGFRA, CDK4, PIK3CA, PTEN, AKT2
Column: sj-xlsx-2-tct-10.1177_15330338221138217.xlsx-Sheet1-Supplementary_Table_1_Probe_set_for_CNV_analysis; sj-xlsx-4-tct-10.1177_15330338221138217.xlsx-OS_pt_CNV_Full-Supplementary_Table_3_All_data; sj-xlsx-3-tct-10.1177_15330338221138217.xlsx-OS_pt_CNV_Full-Supplementary_Table_2_Amplification_status_of_therapeutic_candidate_genes_in_OS
Caption: sj-xlsx-2-tct-10.1177_15330338221138217 - Supplemental material for Establishment of Rapid and Accurate Screening System for Molecular Target Therapy of Osteosarcoma  Click here for additional data file

Paper: PMC9742709
